Paper: PMC4662832
Gene lists read by software from the paper's tables and supplementary files (Rummagene). Names were converted to human gene symbols, whatever the organism studied; row order is not kept.

Column: supp_bgv146_Supplementary_Table_3A_and_3B_TGFb_and_Matrix_stiffening_overlap_with_18_520_differentially_methylated_CpGs.xlsx-Suppl_Table_3A_B-Unnamed_4
Caption: Supplementary Data
Genes (439): SLC47A1, ZC3H12A, GMDS, PXDN, FAT4, PLEKHG4B, PLSCR1, ADAMTS12, ATP6V0D1, MOB1B, GHR, SLIT3, ASAP1, SDC2, PLXND1, LRIG1, ANKRD28, SEMA3E, HCN2, BASP1, DRGX, GNA12, PDGFC, ABCA1, RMI1, ATP6V1E2, AKAP7, TG, OXSR1, STK17B, AXIN2, ATG5, SLCO2A1, PRDM1, SND1, EML2, PTPN14, NT5C3B, FYCO1, ARL15, MATR3, GREB1, IPO5, PRLR, MACROD1, SCT, ABCC12, SELENOI, GPR88, ESYT2, LRGUK, RAI1, TTC33, PPARGC1A, CTHRC1, DCBLD1, SPIDR, THSD4, GPR45, DACT3, IGF1R, RGL1, LRBA, TRIM35, FMNL2, IL10, STK10, CEMIP, DOCK5, CPQ, S100A3, SYTL2, LRCH1, IGFBP7, RTP4, NET1, ARID5B, SMCP, PDGFRA, COL23A1, EHD4, ZNF827, QTGAL, MTMR7, TLE1, CFAP97D1, RSPH3, CTSK, TTC39C, PITPNM2, SDK1, TNFSF10, ROR2, LMO2, ZBTB38, C1orf21, ACSL1, POLD3, TTF2, MLLT11, COL5A2, CYSTM1, LONRF2, PTPRG, HTR1D, THBS2, MARCHF3, CLCA1, CHSY1, GPR84, SFT2D2, PRKCE, DIPK1A, PLEKHF1, ITPR2, NDUFAF2, TRPV2, CDKAL1, CHCHD6, MYO10, HOXA3, SPRED3, KLHL26, HGSNAT, CISD1, OR51F2, AGK, SHROOM3, ZMIZ1, ULK4, LCE1B, TRMT10C, GRAMD2B, CGNL1, FAM20A, LUM, EFHD2, SLC2A1, IDO1, EMC3, CHRNA9, KIAA1217, BST2, LYSMD4, SOBP, TNFRSF8, C3AR1, FER1L6, FRMD5, TMEM45A, CDK14, SAMD12, ATP10A, LYPLAL1, ADAR, ASB1, FOXP1, H6PD, LAP3, ZCCHC14, MYH10, KPRP, TM6SF2, LIPC, CACNA2D3, NAV3, ECE1, SLC1A2, TBCD, BMPR1B, IGF2BP3, PRICKLE2, ZNRF3, MAML1, CYP2S1, DHCR24, PPM1H, CCDC91, COL14A1, CHI3L1, HTRA1, MAP2K6, RUNX3, STX18, ASPSCR1, SMAD3, OSBP, SORCS2, FNDC1, KCTD20, NPHP4, WDFY3, CD36, EXT1, LHFPL2, LGI2, FAP, FAM107B, CSNK1G1, PGS1, CACNA1E, PRTG, ELOC, ZFR, FCRLA, R3HCC1L, INTS4, COL4A1, TNXB, PLXDC1, AGPS, SH3PXD2A, DGKE, VMP1, VNN1, DRC10, MTHFD1, IRX3, M1AP, KRT7, COL16A1, NDNF, ZC3H12D, TXNRD2, NOD1, SGMS1, TRIP4, SH3PXD2B, ERC2, PFKP, PSORS1C1, MX2, TTC32, HDAC4, PPP1R3A, TNN, ST6GALNAC5, RNF149, AIG1, COL4A2, MSH3, HLCS, MTHFD1L, NEURL3, PIK3AP1, NNMT, SLC25A37, SLC49A3, ABLIM3, CPNE5, ALAD, GALNT2, FBXL2, RIMKLB, BICC1, GPR68, PIK3CG, LRP5, IVL, MYO1E, TBX4, CAMTA1, PMM1, LCE6A, CKAP4, TDRP, HLA-DOB, CPEB3, CYRIA, HIP1, GFPT2, MICAL2, TRIO, NHEJ1, TRPS1, FMN2, LRMDA, SH3BP4, GALNT18, FMN1, SH3RF3, NKD2, SCG2, ADAM10, SSUH2, MECOM, FRMD4A, KSR1, FOXO1, KAT7, ARHGAP10, CACNA2D1, NLRC5, ATP9A, DAAM2, ADARB2, DISP1, ITGB5, SUSD1, ADAMTS9, LANCL2, TMEM50A, UST, SUGCT, TRPM8, SLC1A7, BTD, RASA3, JAZF1, STK3, CCL26, AFF1, TEAD1, TUBA1C, ZC3H3, SPRED2, PER2, NIBAN1, ORMDL3, RUNX1, COA1, RANBP9, NPAS2, BCAT1, MFHAS1, ENTPD3, ABCA4, CLEC16A, GSTA3, ID3, OSBPL10, CHRM5, NUBP1, SEMA3C, SNTG1, POU2F2, PPL, ARSJ, NID2, PRKG2, TPST1, GPC6, ARPC5, CAPZB, VGLL3, SLC12A8, EFHC1, HERC3, LIN7A, TMEM212, SPTBN1, SASH1, PTPRE, NECAB2, RASGRF2, ARNT2, GBF1, ANXA5, GJC2, MIPEP, PPTC7, ATOH8, ATP6V1A, ALPK2, HPS3, PDGFRL, SPATS2, AAK1, WDR27, ST3GAL6, HS3ST3B1, PACS1, KCTD6, SQOR, SPON1, RFX8, CDC73, FAM163A, TPRG1, CCDC149, ZMYM4, MAML2, VWA8, C1GALT1, PLXNA4, CDH12, PODN, NTNG2, NAV2, BHLHE40, CCR7, GAN, SEMA4B, KIF26B, FAM194C, DAP, GATAD2B, RAB19, GRK5, RORA, LNX1, TBX2, MAP3K5, SLAMF8, CLTC, VOPP1, SGK1, PRAG1, GUCY1A2, GULP1, SLC35D4, KDM7A, KLRD1, EPS15, CDCP1, DLST, ABTB2, ADCY1, NFIX, LSAMP, PARP4, RASAL2, MSX2, MED16, CNIH3, KIDINS220, ANKH, HMCN1, NAPG, KRTAP11-1, LAMB1, ADAMTS16, TENM4, EPS8, GOLGA4, DAB1, TTLL5, STIM1, DIP2C

Column: supp_bgv146_Supplementary_Table_3A_and_3B_TGFb_and_Matrix_stiffening_overlap_with_18_520_differentially_methylated_CpGs.xlsx-Suppl_Table_3A_B-Unnamed_10
Caption: Supplementary Data
Genes (13): PRDM1, FMNL2, FOXK1, GCK, CYSTM1, CRYBB1, POLD3, FNIP2, IGF1R, PRAG1, KIF3B, BHLHE40, TRPM8

Column: supp_bgv146_Supplementary_Table_3A_and_3B_TGFb_and_Matrix_stiffening_overlap_with_18_520_differentially_methylated_CpGs.xlsx-Suppl_Table_3A_B-Unnamed_13
Caption: Supplementary Data
Genes (7): FMNL2, IGF1R, CYSTM1, PRDM1, PRAG1, SUGCT, POLD3

Column: supp_bgv146_Supplementary_Table_6_CpG_sites_in_promoter_regions.docx-0-Gene_symbol
Caption: Supplementary Data
Genes (43): SND1, LTBP3, NIN, SEMA4B, EPN2, EYA4, FAT4, MYH10, SMAD3, S1PR3, SEPTIN9, ATP6V1E2, RIMKLB, GPR88, SLC12A4, ADARB1, ISLR2, ANK1, SLC24A3, NDNF, HOXB6, ATP2B4, CPQ, KIAA1217, ZMIZ1, HIVEP3, CEMIP, SYNPO, TMEM212, SLC29A1, DIP2C, TNXB, CTDSPL, TTC39C, NTNG2, PITPNM2, HOXA3, DISP1, LCAT, ADCY1, GJC2, SCD5, PIK3R1

Column: supp_bgv146_Supplementary_Table_6_CpG_sites_in_promoter_regions.docx-1-Gene_symbol
Caption: Supplementary Data
Genes (179): GATAD2B, DDB1, SQOR, OR51F2, FER1L6, MX2, GSTA3, INHBA, HPCAL1, TEAD1, NF1, TMEM45A, WIPF1, TMEM51, OSBPL5, RMI1, MFAP3L, RERE, GTF2IRD1, KPRP, CMSS1, PTPRE, MATR3, ANXA7, BICC1, PRLR, GPR45, BPI, ABHD12B, C1GALT1, CHRNA9, RAB19, NPAS2, PSORS1C1, STRA6, PLEKHA5, CHRM5, ABCA1, GPR68, PALLD, MICAL2, SMCP, GULP1, KIAA0930, SH3BP4, FAM163A, C1S, EVI2A, ZNF436, RUNX2, LRRC8D, NAPG, ALAD, ST6GALNAC5, DAB1, WDR81, IL10, ATXN7, STAT3, AIG1, FGFR2, EPS15, HMOX2, GPR84, IRAG1, CARD14, NLRC5, FILIP1L, NCK2, MLLT11, CCDC149, STEAP2, LCE6A, ESRRG, NTM, KSR1, C3AR1, GLRX, NCKAP5, SPATS2L, MTHFD1L, TMED7-TICAM2, BASP1, CDK11B, SPATA12, LEPROT, CHI3L1, DAAM2, ADAR, CELF1, TSPAN9, FRMD6, ZC3H12D, PPP4R2, FAM193B, EDARADD, ELOC, NNMT, SNTG1, LEPR, SLAMF8, HTRA1, ITPK1, CYRIA, SGMS1, PTPN22, PHTF2, PARP4, CCL26, DLEC1, ATXN1, ORMDL3, PKM, APBB2, KRTAP11-1, PLEKHF1, FCRLA, ITPR1, LHFPL2, SPTBN1, SUPT3H, RAI14, CDH12, LCE1B, SYTL2, HRH1, BANP, TNN, TICAM2, CAMKK2, KCTD6, H6PD, CTSK, STARD13, ZNF83, NOD1, ARHGEF3, STK17B, KLRD1, IPO5, GRAMD2B, C1orf21, ID3, IVL, TTC32, CHRNA1, RAI1, CSGALNACT1, RUNX3, SCG2, BST2, S100A3, ANKRD22, CD36, C1QTNF7, GHR, BMPR1B, SPATS2, FOXP1, SSPN, PLSCR1, PTPN14, LYRM1, LMO2, CILK1, HTR1D, VGLL4, CCND3, HLCS, NFAT5, RUNX1, SLC67A1, SCT, ATP6V1A, COA1, CCDC91, TKFC, ZNF365, GREB1

Column: bgv146.nxml--Gene_symbol
Caption: large DNA methylation changes at promoter sequences, which are sorted in Tables 1 and **2**  Hypomethylated genes with marked differential methylation (│Δβ │ > 0.2) in promoter sequences in lung TAFs in ≥ 2 CpG sitesIVLRUNX1C22orf9MIR1249NTMCSGALNACT1IPO5EDARADDSLAMF8SLC22A18ASSLC22A18SMCPMIR298MIR296SCTPARP4EPS15WIPF1HRH1FAM49ACHRM5RUNX3TSPAN9CARD14S100A3GNASASZC3H12DPLEKHA5LEPRLEPROTCHRNA1ESRRGSTRA6HTR1DGSTA3SH3BP4LCE1B
Genes (32): HTR1D, HRH1, S100A3, GSTA3, RUNX1, LEPR, SLC67A1, PARP4, SCT, SMCP, KIAA0930, LCE1B, CARD14, EDARADD, EPS15, CHRM5, WIPF1, CYRIA, TSPAN9, SH3BP4, NTM, CSGALNACT1, LEPROT, SLAMF8, ZC3H12D, STRA6, CHRNA1, ESRRG, RUNX3, IPO5, IVL, PLEKHA5

Column: supp_bgv146_Supplementary_Table_5_TGFb_enrichment.docx-0-Matched_Genes_Official_Symbol
Caption: Supplementary Data
Genes (10): LTBP1, ACVR1B, THBS2, CDKN2B, BMPR1B, SMAD3, ID3, INHBA, SMURF1, TGFB2

Column: supp_bgv146_Supplementary_Table_5_TGFb_enrichment.docx-1-Matched_Genes_Official_Symbol
Caption: Supplementary Data
Genes (17): GRB2, RUNX1, MAPK14, SMURF1, RUNX2, RUNX3, AXIN2, LEF1, SPTBN1, TGFB2, PIK3R1, SMAD3, SDC2, CD44, WWTR1, FOXO1, MAP2K6
